Gene lists read by software from the paper's tables and supplementary files (Rummagene). Names were converted to human gene symbols, whatever the organism studied; row order is not kept.

Genes (10): CLMN CYP3A4 CYP3A5 DGUOK HNF4A NEGR1 PRDM16 RYR3 SLCO1B1 USP8
Column: v1.xml-Table_3-Unnamed_5

Genes (12): ACVR2A BRINP3 CETP FGF14 GLIS1 PRDM16 RAF1 RNGTT SLC22A1 SORT1 THSD7A XKR3
Column: v1.xml-Table_4-Unnamed_5

Paper: PMC3944214
